Gene lists read by software from the paper's tables and supplementary files (Rummagene). Names were converted to human gene symbols, whatever the organism studied; row order is not kept.

Genes (8): CD33, TNFRSF8, TF, CD19, TNFRSF17, TACSTD2, CD22, ERBB2
Column: 12943_2025_Article_2489.nxml-Table_3-Target

Genes (27): KIT, EGFR, FAP, PTK7, CHD1L, TF, TNFRSF8, TM4SF1, ROR1, ERBB3, CD276, CDH6, CD19, FOLH1, TACSTD2, MET, TNFRSF17, CLDN1, CD74, VTCN1, FGFR3, MSLN, ERBB2, CD38, CEACAM5, IL3RA, DLK1
Column: 12943_2025_Article_2489.nxml-Table_4-Target

Paper: PMC12581584
